Paper: PMC7653920 (part 3 of 3)
Source: Rummagene, which extracts columns of genes from supplementary tables. Genes are given as human symbols even where the study used another organism, and not in the table's order.

Column: 41467_2020_19350_MOESM5_ESM.xlsx-S2-6-S2-6_DEGs_higher_in_T1LCs_by_multigroup_comparison_FDR_0_05_fold_change_2_compared_with_all_other_clusters
Caption: gene expression patterns across the M-to-T1 transition and found that GC specifier genes (SOX17, TFAP**2**)  Supplementary Dataset 2
Genes (1184): THAP7, MTFMT, MED7, ATG4B, SERPINI1, COPG1, AP4E1, MSL2, MLF1, DCAF1, FBXO34, RWDD2B, CSAD, ZC2HC1C, MAGEB6, USP31, TRIM32, MIMS1, TIGD7, ZNF7, ZNF728, CARD8, NR2F1, TWF1, BTBD6, TSPYL5, MAP7D3, NFXL1, PAGE4, NR4A1, CCP110, PIGV, BRAT1, PAGE2, SSX2IP, LRIF1, IL13RA1, DYRK3, FANCE, SMCR8, AP2B1, ZNF234, C18orf32, THAP1, RFX5, KIF18A, CDC42EP5, AAGAB, ZC3H10, SPMIP4, NSMCE3, CCDC127, ZNF700, TBC1D20, AGGF1, GRN, C9orf72, C15orf40, LSM11, HIRIP3, RABGGTA, GNL1, MARCHF10, MORC2, ZNF267, STEAP1, CEP68, RFNG, PON3, LYRM1, PPP1R3C, ZBTB6, ZNF703, FRS3, ACTR5, TBC1D12, CCNT1, PIGH, FLT3LG, PRSS21, LY6G5C, PYROXD1, H3-5, BRDT, TAPT1, RGMA, SUGP1, SETD3, PDIK1L, RNFT1, H2AC8, SLU7, TSC2, MOB2, LRRC4, GOLGA8B, FLYWCH2, UBXN6, FBXO3, TRIM73, BRD1, KCNG2, CCDC73, ANKRD54, NUDT14, LNX2, S100A4, DYNC2I2, SAGE1, ZBTB18, ZNF830, TOR1AIP2, HENMT1, PPP1R2, GABPB2, CYP2F1, HOXA10, BBS5, CIC, WASHC2A, CSNK1G3, MYOM2, ERICH5, HOXB7, LRRC24, FGFR1OP2, FBXL3, DMWD, NIT1, ZNF470, MAGEB1, NRBF2, NUDT12, H4C8, ZNF311, PGBD2, SERINC4, ANKRD27, SYCE1, CITED1, VAMP2, MAGEC1, TLCD5, SYTL1, STAT1, KLHL11, APLP1, C19orf84, THG1L, ZNF641, BRD8, SNAPC1, POU3F2, ZDHHC21, LIAT1, LUZP4, TOP1MT, EID3, OTULIN, RBMXL2, ZFP82, MAGEA9B, CREG1, ERI1, PET117, ACSBG1, ZFTRAF1, GINM1, PHF7, RLF, DMRTB1, HES5, SAV1, PTPA, EIF2B4, ZNF99, DNAJB2, CRYBA4, C1orf50, NBPF1, UHMK1, BOLA1, ZNF669, GNPDA2, ANKRD46, ARHGEF33, MAGEB3, HACD4, CASP7, POLD1, SMC1B, VCPIP1, RIPOR1, FAM50B, TSPYL2, RAD51C, NEK9, SLC25A31, AURKC, SOX1, ATP8B2, TOMM34, TCF7, LIPT1, ZSCAN5A, MAEL, MAGEA6, DUSP5, WDR5, LRRCC1, DCTN4, KLF6, H2AC1, NXT2, HOXA3, RNF19B, TSTD2, DHX40, STK11IP, AQP5, ZNF441, C1orf56, ZBTB24, KBTBD4, ACTL8, RUNX1, MAGEA1, KIFC2, ZBTB48, ATG16L2, ABHD10, REXO4, MESP1, FBXO33, KNL1, ZNF572, CEP76, CDKN2AIP, TDRD5, ZNF136, HSD17B11, HOXA7, TCP11, FIP1L1, SLC35F5, KLHL12, H1-2, MAP1LC3B, REXO5, ENKD1, ZNF384, WDR47, MEIOC, FMR1, NUBP1, FEZF2, PRR35, DDX4, SYCE3, ZSCAN29, ROPN1L, SAP30, FOXP4, CT55, FOXD1, KDM1B, MAP2K7, MRGBP, DPF2, ZNF844, NXT1, ANKEF1, CTAG2, HOXB8, HOXA2, POLI, TAF4B, LZIC, H2BC1, NPC1, SLC16A8, SDAD1, ADNP2, TEX15, ZUP1, SELENOO, SFR1, RNF32, H2AC11, RLIG1, ZNF197, CMYA5, SPRYD7, MPP2, NAA35, PDXDC1, OTUD1, TTC32, CCDC186, PRPF18, TUBA3D, FRS2, NKX6-2, PALM, CRNKL1, C1QTNF4, CTNNBL1, MBD2, LDHC, TMEM18, AP2A1, FAM76A, ZNF354B, NOTUM, UNCX, MAP10, DYNLL2, TUSC1, KLHL8, NFRKB, SPACA9, HSF2, SOHLH2, NKAPL, UNC119B, INPP5K, CDK11B, MED11, SHOX2, MTERF2, WBP4, CCR4, DUSP7, ANKRD62, ANKRD37, DLX5, HOXD9, EFNA1, DHX30, WDR45B, PWWP3B, TCHH, STK17B, PCED1A, CWC15, NPR2, IFT46, LMNTD2, ANKIB1, TKTL1, TFIP11, SNRNP27, AGAP3, PTBP2, KCNJ8, TMEM59, MTFR1L, RETREG2, YPEL3, GPSM2, STAG3, TSC22D2, MAGEA12, INSIG1, ANKRD31, APPBP2, VCX, CYLD, ATAD2, ARHGAP5, ZNF324, SYNGR3, ALKAL2, SLBP, XRRA1, ATG101, SYCP3, ARHGEF17, ATMIN, VCX3B, PITHD1, ZNF513, NBR1, PEG3, TOLLIP, KCNMB3, CPSF1, LRRC42, MAGEA10, KLF11, ZNF280B, DDX43, PWP1, LZTFL1, FBXW7, EZHIP, B4GALT2, SAMD4B, RAB42, SYCP2, ZNF268, ZBTB35, ZNF563, DNAJC5G, NFIL3, LRRC73, EHD1, SLF1, MRNIP, HOXB9, C1QTNF12, RSPRY1, TSLIG2, SYT14, C19orf38, MORC1, GTF2E2, DDX25, ZMYM6, GBA1, TMUB2, ARRDC3, HOXC9, ATP6V1C1, KCNC4, LAMB2, PSMD6, NAPG, TUBA3C, FAM181B, RYBP, ELMOD2, BTBD18, CCNO, ARL14EP, MCOLN3, TDRD6, FOXF2, KLHDC1, B3GNT9, VPS37B, JOSD1, KRABD1, HARBI1, KIF5A, TAF1A, EGR4, RNF157, UXS1, CLBA1, DUSP28, FAM89A, HES4, IQCB1, B4GALT6, CHD5, RBM46, ZNF251, AADAT, IKZF5, GDI1, GOLGA8A, DNAJA4, ACOT4, XAGE3, NOG, TDRD1, OTUD3, MAGEA3, YBX2, ZNF620, UTP4, KANSL2, CCDC88A, EBAG9, GATAD2A, TRAF6, CHRAC1, RABL2B, PDCL2, CETN3, CDKL3, NKIRAS1, ZNF558, CHMP3, TAF12, XAB2, SOCS7, CHGB, LSM14B, MAGEA4, ZPBP2, CNPPD1, DGKD, ANXA11, SPA17, BAIAP2L1, ACBD3, COXFA4L3, FCF1, PACRGL, PAX6, ZNF592, RAB2B, GPS2, NKX2-3, SEC23A, ATG14, NECAB3, TRAPPC6B, KASH5, MAPDA, ALKBH5, EMX1, ZNF879, NR2C1, ZNF226, SLC39A4, MOV10L1, DDX51, ZSCAN21, USP42, RAE1, TTLL7, HYLS1, POLRMT, PLEKHF2, CAPN7, COX7A1, IRF1, SCX, STARD10, CNTRL, IL27RA, PDCD4, NFKBIA, TAF2, WASHC2C, ZNF597, UBE2B, LY6K, PHOSPHO2, NUDT17, PDCD7, TCF15, CHPT1, YY2, GATD1, ZNF599, ZBTB42, LHX2, TTC33, MAGEA11, ASZ1, TMEM42, TDRD7, PNMA5, PRKRA, P4HA2, SAP25, PSMA8, NPLOC4, COQ6, C14orf39, TK2, GPATCH11, LCA5, ATF5, BAG5, ZNF746, TEX12, CLK1, MAP9, POC5, PPP1R3E, RNF17, TEX14, CCDC112, DCAF4L1, PMS2, RFX1, SPATA4, RNF114, RIOX2, DLX6, TRAF3, DHX16, NPB, SNAPC2, SESN3, ZNF676, RAB41, POFUT4, HPCA, DNAJB1, CCDC28A, CLK3, PTPDC1, COX8C, WASF1, DENND6B, ZNF554, FTCD, ISL1, MTURN, H1-6, ZRANB1, MAGEB16, PKD1, PIWIL4, GAGE1, ZNF227, SOX30, LPGAT1, HAGH, RNF227, AMMECR1L, ZNF473, RRAGD, MFN1, ZNF732, C6orf136, LMO4, GNAI1, MMP11, BSDC1, OBI1, RBM43, CENPH, CEP43, HMOX2, CDK11A, DPP8, ZNF655, SAP30L, KLF5, TESK1, DDX3Y, TSPYL6, BBS2, HOXB5, FAM43A, CAPRIN2, THAP6, MAN1A2, BCL7B, MAGEC2, DNAH3, C5orf58, SMNDC1, GABPA, YIPF5, FRG1, TOB1, PHF1, CEP295, PAGE2B, TRMT10A, NR2F2, DDIT3, RPAP3, B3GALNT1, RBM23, PALM3, THNSL1, RNF113B, ZCWPW1, NPTX2, C10orf88, RPS6KL1, RUBCNL, KCTD9, HOXA13, CKLF, USP26, CTCFL, LIN7B, ITPRID2, TOPAZ1, GCNA, TMEM9B, BRD3OS, NMT1, CDK17, BAP1, HOXD4, PAQR3, TMEM60, C18orf63, SOHLH1, BAG6, TEX30, ZSCAN9, DVL1, PALS1, CFAP68, COG8, USP2, CIRSR, RSPH3, HOXD1, TMEM50B, METAP1, FOXRED2, PPP2R3C, NLRP2, SYF2, CLGN, PRIM1, VPS26A, RAMAC, CEP19, CETN1, ALG13, OTULINL, PGF, SVIP, ACAP3, ZNF264, GOLGA2, TMEM17, CASD1, OTUD6A, TUBE1, DENND2C, CTBS, FBXO47, DUSP11, NBPF14, ILKAP, RBL2, B3GALNT2, DGKE, NEO1, RRAGC, THAP3, MED16, SPR, DNAJC21, POTEC, CKAP2, ZBTB5, CYP20A1, ZNF394, MALT1, MAGEB2, ODF2L, DNAJB9, SPATA2, PPP2R2D, REL, PPFIA1, TUBGCP6, SERP2, SRSF12, IQCK, HIPK1, ZEB2, FBXO25, PARP12, BTG3, PHTF1, CBX8, TRMT1L, SIRT7, GPRASP2, DCAF4L2, MOAP1, PENK, CYP2U1, TCTA, KCTD2, PAGE5, TEX101, ADAD1, ZBTB21, TRMO, SYVN1, POLE4, DGAT2, SLK, TBPL1, STK31, PRKAG2, GDF6, KLHL35, SKIDA1, RPL10L, TMEM185A, ADAD2, WBP2NL, HAUS3, ZNF557, GCNT2, ESX1, SIX1, PLEKHH3, NR3C1, METTL25B, ZNF556, ZNF569, INHBB, MAP1S, HAP1, SYNM, DUSP9, ZNF711, ZFAND2A, HIF1AN, FAM241A, IL17RA, RFK, UAP1, HAUS8, PGBD1, GPAT2, BRAP, TRMT5, FSD1L, ZBTB43, DYNC1I2, PROK2, TSPYL1, RCHY1, RFWD3, PNMA8A, GALNS, TM2D3, ZDHHC23, ZNF740, PELI2, SETD1A, PPP4R3A, WHAMM, IPO13, GKAP1, KCTD6, SPO11, DLX4, ZSCAN26, PRR7, AMIGO2, H2BC11, CSNK2A2, TSLIG3C, TP53TG3D, RPF1, VCX2, IDH3A, AP2A2, ZC3H8, LACTB2, CHIC2, ZNF729, PER3, RBM44, MSX1, PIK3CA, SPZ1, ZCCHC10, PASD1, NABP1, WRNIP1, RIMS4, ZNF414, MAT2B, HOXD11, TBP, GBP5, KIF3A, KNTC1, C21orf91, TUBA3E, C9orf43, NPAP1, AGBL5, ABHD13, BBS12, CCDC174, OGFR, GIT2, IMPA1, USP37, LENG1, HOXB4, FZD1, CCDC172, ZC2HC1A, HSF2BP, ADGRG6, DYRK4, PCGF3, THAP2, BBIP1, HOXA5, SLC40A1, NKAPD1, NANOS2, PLEKHA3, ZNF10, C11orf68, VCX3A, TIGD2, DPEP3, RRP8, AREL1, ISY1, CPEB1, DCAF12, THAP12, CT45A1, HTRA2, SENP3, ABHD14A, TTK, ZCCHC2, MAN1B1, ZDBF2, GLT8D1, PSTK, CLPTM1L, TEX264, SPATA24, EPHX2, BACC1, BEND2, DYNC1LI1, TRIM58, MATCAP2, CYP4V2, RMI1, EPOP, POLR3D, EIF5A2, ARHGAP35, PGM3, CCDC9, TAF5, KCNH2, NOC4L, TTC9C, ANKRD42, KLF7, AKAP8L, TRAPPC2B, TDRD9, FBXO4, KBTBD2, MED19, RBM4B, HEY1, DYRK1A, CRLF3, PRMT9, EFCAB14, DERL3, SOCS5, INCA1, ZNF160, DLK1, OSR2, RPS6KA6, HOXC8, CDC37L1, NOVA1, DUSP18, CFL2, MAPK3, RUNX3, CDKN2C, THAP5, OSER1, SS18L1, BARHL2, MED18, MAP1A, TANK, TSACC, ATP1B1, ZDHHC13, CRYBA2, CA8, ARMC1, CAB39, LETMD1, PPTC7, DCTN6, ADSS1, OOEP, STEEP1, FAM53C, TBC1D10B, EMC3, COG6, ARRDC4, TMEM185B, ZNF514, HOXA4, CFAP92, E2F6, HEXIM2, SF3A2, DNALI1, RCCD1, ZNF516, PHOX2A, CMTR1, CALHM6, AP1AR, DHRS2, IQCE, DPPA2, ZNF507, PRXL2C, PRPF6, TOX4, BAIAP2, TMEM243, FOXJ2, PNMA1, BLZF1, TADA2B, KCNV2, TMEM263, HOXD8, YJEFN3, UFM1, ETV7, HOXB13, ZNF280C, ISL2, DDX53, MIOS, NAB2, ASB8, PLD6, REC8, RNF115, CRCP, PEX12, CTSF, ZNF451, PTF1A, NFIC, PPP6R1, BTN2A1, CIART, NLRP7, ELK4, UFSP2, GOLIM4, UIMC1, ZMYND19, SUV39H2, KLF10, MED25, ELOVL4, POLR3C, PYGO2, MBD6, PXMP2, FBXO7, TSPY2, POMC, CNEP1R1, NOC3L, ZMYM5, FKBP6, ATP6V1E2, CTHRC1, TRIM23, ZNF200, ZBTB11, CTR9, RHOXF1, DMRTC2, GZF1, RABIF, BNC1, TCF24, IRGM, NXPE3, TAF7L, HSDL1, GRIN3B, OSGIN2, TMEM107, MTF1, FSAF1, RBBP5, ZFP69B, DCAF8L1, EIF1AY, FOXR1, CDKN2D, IFT88, RBMX2, TLX2, FRA10AC1, SPOCD1, NXPH4, CT47B1, CXCL9, HOXB3, ADSL, RNF138, IFT22, MSL3, HOXB6, FAR1, CCDC34, MAFA, ZNF16, C6orf62, TUBGCP3, TUBD1, ABHD5, H1-1, CYTH3, SAMD11, SLC12A2, CATSPER2, GTF2H2C, GXYLT1, TBK1, PAQR9, ZNF654, ANAPC2, HOXC10, TBX3, XPNPEP3, EFCAB13, USP11, SPDL1, ZNF768, NR1D1, TPH1, MED10, ATG12, C1orf146, ZNF574, COMMD8, ARFGAP3, FAM133A, CCNK, PI4KB, ASB1, HDGFL1, PSMD10, SUPT5H, DNAJC27, KMT2B, CCAR2, ALKBH2, HOXD13, SGF29, TXNIP, TDRD15, ZFP91, TIPARP, ART3, NAMPT, AREG, DLX3, ALG10B, HBQ1, SPATA33, SCT, CBX4, COPS7B, KDM5D, RBP4, BBS10, C5orf47, TRMT6, NLRP1, FSTL3, RAD9B, FBH1, USP19, GABARAP, BRPF1, SYNC, NEIL2

Column: 41467_2020_19350_MOESM5_ESM.xlsx-S2-7-S2-7_Pairwise_DEGs_hiPSCs_vs_iMeLCs
Caption: gene expression patterns across the M-to-T1 transition and found that GC specifier genes (SOX17, TFAP**2**)  Supplementary Dataset 2
Genes (126): FOS, MVD, TOMM5, TFPI2, HAS2, CER1, FST, UQCC4, HPDL, FOSB, CBR3, GLIPR1L1, PNRC2, NQO1, HRAS, TAGLN2, KCNG1, PITX2, CAV1, RHOB, SDF2L1, FGF19, SERPINE2, ENDOG, MEIS3, GAL, CCDC71L, IFITM1, JUN, H3C8, BAMBI, QPCT, CBLN1, GON7, H2AC12, SQLE, PNP, H2BC9, PYCR2, TIMP4, ARFIP2, UQCRQ, TBXT, CHORDC1, TMUB1, DUSP1, MAGEF1, SLC7A5, PEA15, EXOSC4, DSEL, GAD1, H1-3, TCEAL9, NTS, CITED4, BMP4, SOX18, SHISAL2B, CHMP4C, TUBB2A, H1-2, ID3, APOC1, CSKMT, H1-4, C15orf61, PHLDA2, CEBPB, CA2, IER3, VIM, COL1A2, ADAMTS1, ODC1, DACT1, DHCR24, H2AC20, H1-5, PCDH10, COMTD1, PPP1R3B, SP5, WNT3, FGF8, ALDH3A2, CHST2, ADRA2C, FKBP14, H4C3, GDF3, EOMES, CHCHD4, TPGS1, HPGD, MSMO1, PIM1, BAG2, FGF4, NODAL, GSC, SLC38A5, TAGLN, ANXA1, H2AC25, LDLR, LEFTY2, SLC39A8, BEX2, LEFTY1, TUBB2B, GADD45B, SPP1, ACTA1, BLOC1S4, HES1, VAMP8, MYL9, UROD, SOWAHC, SOCS1, MIXL1, CRELD2, EGR1, IDI1, RPP25L

Column: 41467_2020_19350_MOESM5_ESM.xlsx-S2-7-Unnamed_8
Caption: gene expression patterns across the M-to-T1 transition and found that GC specifier genes (SOX17, TFAP**2**)  Supplementary Dataset 2
Genes (27): PDGFA, MYCN, CLDN3, FEZ1, BST2, UTF1, APELA, JADE1, CA11, MT1H, SLC30A1, GPR176, MT1G, MFGE8, PLP1, MT1F, PRDM14, NPTX1, WDR54, USP44, TTYH1, MT1E, TNNI3, AASS, SOX2, SFRP1, RAB25

Column: 41467_2020_19350_MOESM5_ESM.xlsx-S2-8-S2-8_Pairwise_DEGs_iMeLCs_vs_hPGCLCs
Caption: gene expression patterns across the M-to-T1 transition and found that GC specifier genes (SOX17, TFAP**2**)  Supplementary Dataset 2
Genes (205): MMP15, TMEM123, LBH, PPP1R15A, RMND1, TCL1A, NFKB2, CRHBP, SOWAHD, ID4, GSTM3, C2CD4C, DNAJC22, SLC66A3, SCG5, ITM2C, ECHDC2, PIM2, PTAR1, GLIPR2, TPM1, OLFML3, FEZ2, VASH1, TMT1A, ZNF217, MSX2, INPP5F, IRX6, ZNF486, SLC16A10, PITX1, RAB25, SOCS4, SAMHD1, B3GNT2, HSBP1L1, KLRG2, SDC2, ASRGL1, RAB3B, KCNK12, TMEM132A, PRKAR2B, ENC1, PYDC1, PRKAB2, MT1E, IL6ST, CLDN4, EDN1, PLPP1, TFAP2C, CCDC74B, SCARB2, SLC25A44, PYGB, LACTB, KIF5B, NRK, GSTA2, NPAS1, TRIML2, PBXIP1, TFAP2A, KLRB1, ACTC1, CIMAP3, BTG2, SOSTDC1, ARMCX3, GALNT6, PON2, UNC119, ST6GAL1, CXCR4, CHST2, SLC44A2, SLC16A2, PPM1N, SLC25A16, SHISA3, IRX1, SIDT2, SUMF2, LAMA4, IGF1, SLC60A2, NSMAF, AHNAK, NRBP2, LAD1, RASD1, DCTN5, ACSF2, S100A16, ENO2, GSN, SLC43A1, SLC16A3, FNDC4, PHLDA3, PROM1, DCPH1, SH3BP4, DDHD1, STOM, TAC3, USP28, SMAGP, KLF4, EEIG2, C11orf96, AGL, REEP6, MKRN1, FRMD6, RHOC, TRIM38, CFAP95, HAPLN1, RHOBTB3, LCP1, GPX2, SLC7A8, GMPR, PABIR3, CERT1, PLBD1, COLEC12, DLL1, S100A14, ACTG2, IFI16, PCSK7, SOX15, ANGPTL4, RAB15, COL9A2, SPSB2, DDIT4, BPNT2, NANOS3, IL6R, TRIM17, ADM, ARL4D, FNDC10, CACNA2D2, SPATA6, VWA1, BICD1, S1PR3, SAMD11, WDR55, TRANK1, FGFR3, WASL, JUP, PYCARD, HABP4, LRRC23, ARID5B, PCYOX1, LHX1, ANXA3, RNASE1, KRT7, PCSK1N, C1orf115, SGK1, HS6ST1, RNF214, PCP4L1, PLOD1, FAM20A, SLC4A8, RPUSD3, PRDM1, LDLRAP1, CDC42EP4, WNT2, BEND4, RBM24, EMB, MXRA8, SNAPC3, KANK3, SAT1, UTF1, BAMBI, SOX17, GPAM, GSTA4, GPRC5A, PRTG, YPEL2, CBFA2T2, MMP2, MORC4, PDPN, TRIM2, ITGA6, TMEM51, ULK1

Column: 41467_2020_19350_MOESM5_ESM.xlsx-S2-8-Unnamed_8
Caption: gene expression patterns across the M-to-T1 transition and found that GC specifier genes (SOX17, TFAP**2**)  Supplementary Dataset 2
Genes (646): MRPS34, CMTM3, HAGHL, SOCS2, POLR2G, MRPS23, HSCB, UQCC4, CMBL, YDJC, NDUFS2, POLR3G, CKB, CDKN1C, ANKRD39, ODC1, ELP5, SPRY2, LAGE3, AK6, PSMG4, FARSA, MPST, PSMG3, TUBB2A, EFNA4, MRPL47, GSTT2B, FOXH1, ARFIP2, BAG2, AIMP2, SP5, RFC2, OTX2, PPIL1, TSPO, NANS, GSTO1, RAC3, SURF2, NPM3, IFITM2, AKIP1, DNPH1, TRMT10C, RND2, RCOR2, PPIF, CHAC2, PMPCA, TAGLN, MSRB1, MGST1, DUSP1, NOC4L, SDF2L1, MPDU1, NAT14, RILP, H2BC9, CDKN3, ISOC2, BCAT1, HMGB2, SLC38A5, NIP7, NAA20, SOWAHC, SIGMAR1, SKP2, MRPL2, KNSTRN, SRI, NUDT16L1, SLC1A5, SEC11C, COA6, FEN1, CDT1, HRAS, ITM2A, PDGFA, S100A11, CCN2, B2M, ZIC5, KRT10, KLHDC3, S100A10, PMEPA1, ARL6IP5, GCHFR, SMIM15, NDUFAF8, MID1IP1, DUSP5, MTRES1, SPART, GADD45A, RTP1, CSRP2, FABP5, FTSJ3, HSPA1B, LRFN4, EBPL, TIMMDC1, DACT1, ZFP36L2, FZD5, ECHDC1, PPP1R14B, FXYD5, GFER, NLE1, RPUSD1, CHCHD1, ADPRS, OCIAD2, NIFK, NTMT1, EXOSC4, G6PC3, MRTO4, SALL2, LSM10, TIMP4, MPG, NQO2, ESD, CHPF, CCNG1, POLR3K, USP44, MRPL4, TACO1, METTL3, IMP4, THYN1, DSCC1, GRWD1, PPP1R1A, RASL11B, WDR74, ABRACL, COMTD1, UBE2C, NEFL, CER1, ZFP36L1, CXCL12, PEA15, RRP1, BOLA3, TP53RK, HEBP2, CEP15, TRIM65, GAL, P2RY1, FZD7, CORO2A, RNF5, FST, PDLIM1, C1QBP, NDUFA8, COL1A2, FOS, CDK4, SEPHS2, PBDC1, MYG1, MRPL27, DPM1, EXOSC2, FGFBP3, RPP25, C17orf58, LEFTY1, PDLIM2, RAB5IF, POLR1G, HES6, POLR2C, TMEM98, HMGN5, CAV1, CSTF2T, BYSL, PAQR4, SIVA1, EMP3, DTYMK, ISCA2, EEF1E1, TARBP2, ATG101, COPRS, FANCF, ALDH1B1, LSM6, SDHD, MRPL21, PUS3, ECI2, ARMC10, NXT1, ISG20L2, GMNN, EOMES, ADISSP, NMB, CYB5A, GDF3, ENY2, EPHA2, MKNK2, CLU, CBR1, ZSCAN10, VEGFB, TLE5, CRACR2B, GSC, RAD51AP1, CCND1, UQCC3, ASNS, RAB13, DHRS7, ACTA1, TGFB1, TMEM70, PHC1, CHAF1A, SOX2, TIMM50, FKBP14, ZNF22, PCNA, MFAP2, TPM2, MRPL50, TMEM158, SS18L2, GAD1, SRRD, SRM, MRPL36, TIMM9, SF3A3, H1-3, MAGOHB, MRPL54, MRPL58, ARL16, AURKB, MRPL28, PPAN, REXO2, CAMK2N2, ALDH3A2, PCDH10, TSR1, RNASEH2B, EXTL2, PTGES2, PAFAH1B3, DUT, FJX1, PSME2, TPRKB, CDK1, GJA1, VGF, MAD2L2, DIMT1, MRPS2, SHMT2, BUD31, NOB1, CENPM, EXOSC3, ESRRA, VASH2, GPANK1, MEPCE, TAGLN2, TOE1, ACD, VCAN, SNRPN, DIPK2A, H2AC12, EXOSC5, TLCD1, NODAL, NSMCE4A, PUSL1, BEX2, CRABP2, DMKN, SDR39U1, ACHE, RRS1, RFLNB, AURKA, GPI, MAF1, MEIS3, FAM241B, CCNE1, PSAT1, S100A6, UQCRHL, GBX2, B3GAT3, TMUB1, METTL1, SNRNP25, IFT25, PYCR2, SAPCD2, ENHO, NUDT22, CRIPTO, TUBB6, GMPR2, CBLN1, PAK1IP1, ELOF1, PLEKHO1, MCRIP2, MFGE8, TNFRSF12A, GLIPR1L1, COTL1, TUBA4A, KEAP1, NQO1, KDR, GPN3, PABPC4, TSPAN3, CHCHD7, YBEY, TPBG, PIMREG, CHMP4C, YRDC, FGF4, IMP3, COMMD7, VMA21, UROD, CDCA7L, DPM2, SOX18, TMEM203, HDDC3, ALG3, DNMT3B, RAB34, PSME1, CYC1, RFC4, NUDCD2, PPID, MRPL55, HIKESHI, VRTN, SAC3D1, NPW, HES1, ZWINT, MGAT2, BMP4, CD24, THAP11, HSPB1, SMIM10L1, GRPEL1, SOCS1, DAXX, EMC9, H4C3, RPP40, SUCLG1, PHLDA1, MRPS7, NAXE, PSMG1, RBP1, CENPU, ETS2, NDUFAF4, C11orf24, FGF8, FGF19, NABP2, BLVRB, TXNDC17, PRPS1, POLR1H, POLR2H, CHCHD10, MPV17L2, LRR1, MRGBP, MRPL12, ACAT2, CXXC5, MAP1B, GPX8, COL1A1, EEF1A2, COQ3, GPATCH4, ALYREF, EIF2B2, DNAJC19, ZIC3, PYGL, BCL2L12, AUP1, MRPL3, SF3B4, CENPN, SPRY1, KCNG1, EIF1B, DUSP6, GNPNAT1, TCEAL2, ZNF511, ERAL1, EMD, TRIAP1, ISG15, CISD2, TUBB2B, CASP3, EBNA1BP2, NRARP, CDC20, ECHS1, TXNIP, NUDT10, FADD, BRMS1, CDA, FBXO2, RITA1, MRPS30, CENPV, FAM162A, POP5, RPP25L, ABHD17B, CCDC8, TIMM44, CAVIN3, SMPDL3B, BCS1L, DSEL, ZNHIT2, BEX1, TMEM205, PCBD1, CCDC28B, CEBPB, UPF3B, STX10, MATK, EXOSC8, IRF2BPL, BIRC5, SEPHS1, EXOSC9, MRPS16, GINS2, CCNB1, LARGE2, SLC39A1, NSMCE3, EID2, COMMD5, TOMM40, H2AX, TYMS, RGS19, GON7, ATP5MC1, JTB, KBTBD7, ARL4A, IMPDH1, UCHL1, CYBA, TSLIG3A, IFITM1, PIERCE1, RIDA, H1-5, UTP3, CCDC51, DCTPP1, TAF9, RANBP1, RRP36, THY1, URM1, CKS2, CENPW, SLC25A39, CCN1, HPDL, NME3, NES, SLC25A4, NEFM, MKI67, MAPK12, FAM111B, COCH, SAP30, GOLM1, FOXD3, SHC1, PSMA5, HSPA1A, PCK2, ZIC2, TIMM8A, IRX2, CDK5, TMEM126A, CIAO1, PTTG1, MYBBP1A, NMRK2, SFXN4, NOPCHAP1, IFRD2, LYAR, CRABP1, HMMR, MRPL37, ISYNA1, EMC4, NHERF2, CYCS, MRPL16, CLIC1, AKR1B1, PERP, RNF26, PKN1, HPRT1, PHLDA2, SMIM30, TMEM126B, TFPI2, FADS1, DDX28, EPHX1, PTPRZ1, GAP43, PHF5A, MRPL39, CCNA2, CHML, CMAS, TERF1, BID, CERS2, DDX39A, TMEM52, NMRAL1, CDC6, FKBP11, STK26, LEFTY2, SF3B5, TMSB15A, PITX2, DOHH, TIMM10, NTHL1, MAD2L1, ENDOG, NOP16, TIMM22, C18orf21, LIMD2, CYP26A1, METTL5, ANAPC15, MPV17, SALL3, SSB, SLC39A8, RPL22L1, MALSU1, RRM2, CDCA3, TEX15, IGFBP4, DRAXIN, DUSP23, WFDC2, FBXO5, FOXM1, NME1, CDC26, MRPS12, GADD45B, APH1A, DPH2, PAXX, JUN, TRMT1, MFAP4, METTL21A, ZNRD2, SLC33A2, H2AJ, GLA, UBE2T, BEX5, CBR3, CLSPN, MYC, TFAM, MARCKS, POP7, MIXL1, GAR1, NTS, CIB1, HMBS, SPP1, H3C8, IER3

Column: 41467_2020_19350_MOESM5_ESM.xlsx-S2-9-S2-9_Pairwise_DEGs_hPGCLCs_vs_MLCs
Caption: gene expression patterns across the M-to-T1 transition and found that GC specifier genes (SOX17, TFAP**2**)  Supplementary Dataset 2
Genes (162): MAPK12, SLC66A3, LGALSL, CIBAR1, HENMT1, LPIN2, UBN1, RPRM, CREBRF, CCDC117, NXT2, NLRP2, TRAPPC4, COPRS, TCL1A, PSMG1, PRAME, HDDC3, IRX4, TAGLN3, PRPSAP1, SMARCA2, TMEM14C, FYTTD1, CCNI, PODXL2, CEP19, THNSL1, DIS3L, ETV5, ZC3H6, PIWIL1, GOLM1, KCNV2, TXNIP, RPA2, CALCOCO2, UPP1, DND1, HPRT1, NEIL2, C17orf58, PIGP, SMKR1, TOR3A, FAM162B, DPPA3, H1-3, PPP1R14C, SYCP3, DLL3, HERC5, NANOS3, DUT, PAFAH1B3, LGALS1, QDPR, NUDT2, CENPH, NDUFB5, APOC1, ABHD10, RETREG2, BMI1, PIWIL2, ZNF667, TAF7, ZFP42, HLTF, ST6GALNAC1, AP3M2, LDOC1, IER5, MOCS2, MRGBP, BARX1, ACADM, COMMD8, BSPRY, KHDC3L, ZNF775, PSORS1C2, CDCA7L, DCAF4L2, ESAM, KBTBD4, MPC2, SAP25, ENHO, UTF1, DEMA1, VMA21, TCF15, METTL5, ACADS, COMMD3, LY6E, CRIP1, DDIT4L, DAZL, KLF11, PPP1R1B, DPPA5, CMAS, H1-1, NEK3, FOXA2, PURA, LAGE3, ABRAXAS1, RGS10, SFR1, TDRD12, PLEKHG4, HORMAD1, CTSL, MAP1A, NENF, SPINK2, MAGEA6, CFL2, NOPCHAP1, RPP25L, GIP, TCL1B, MNX1, GSTZ1, ELAVL2, TUSC1, LDAF1, ZNF428, PIM3, GTSF1, SPRY1, MAGEA3, CNNM3, KIT, BORCS7, ZNF280B, H1-4, TOMM34, OXT, COPS7A, WNT2B, CHCHD2, HOXA7, MRPL16, S100A10, TDRKH, SELENOH, C15orf61, OARD1, UBLCP1, MAPDA, ENPP4, CPEB1, POLR1E, ODC1, THYN1, DCXR, HOXA10, ZCRB1

Column: 41467_2020_19350_MOESM5_ESM.xlsx-S2-9-Unnamed_8
Caption: gene expression patterns across the M-to-T1 transition and found that GC specifier genes (SOX17, TFAP**2**)  Supplementary Dataset 2
Genes (387): IER2, MEX3D, SH3BGRL3, CNN2, HOOK2, LRRC59, F2RL1, HMGCS1, TMED5, ACO1, DDAH2, EPM2AIP1, PLPPR3, ATN1, MT1H, TAGLN, COLEC12, UBE2M, GAL, MT1F, CLN8, IRX1, ELOVL1, SLC39A10, PEG10, WFDC2, PROM1, ARMCX6, HDGF, ST6GAL1, DMKN, TAGLN2, SLC25A29, ZYX, CRHBP, S100A16, PCSK7, PPP1R15A, WDR55, CCDC74B, SLC75A1, LIN28A, CORO1B, SLC39A1, MAGED2, TSTD1, GPAM, BAMBI, FAM50A, COL6A1, KLF4, PDLIM7, FAM20A, UNC119, SOX11, CTSC, SRP9, SLC7A8, FSCN1, NARS1, ZFP36L1, BEX3, MRPS34, DSP, TCEAL9, PLTP, ID1, GCSH, SAMD11, HMGCR, PSENEN, ANXA2, F3, CHMP4A, EIF4EBP1, SAT1, IRF3, ZNHIT1, ENO2, COMTD1, MT1G, MDK, TMEM184B, CDH1, SAMD1, FMC1, LMNA, AACS, TMEM256, DCPH1, CALD1, MMP14, SERPINB9, LAMB1, SSR4, RAB15, SLC2A3, SLC7A5, RHOBTB3, CD320, ARHGDIA, EXOSC4, MANF, MLLT11, NES, GJA1, PLS3, FOXH1, ATP6AP1, TBXT, PQBP1, VWA1, PKM, PON2, SEMA6A, TMEM141, TRIP6, TRIM38, DR1, HMG20B, NR2F6, CD99, TMSB10, KRT8, HPGD, ID2, GSTP1, TM7SF2, PLPP5, CDC20, CXCR4, B3GNT2, YWHAH, OLFML3, UBE2C, RAB25, TIMP1, LYPLA2, COMT, PDIA4, SH3BP4, SAT2, MT1E, PLK1, NT5DC2, GNAS, GPX4, STUB1, PLAAT3, LBH, AP1S2, PYDC1, ID3, RARRES2, HSPB1, ANXA3, RAB11B, SACK1H, BTG2, SLC38A1, IER5L, TRIML2, EMB, CTXN1, TMT1A, PHLDA3, SERPINH1, SPINT1, NECTIN2, RHOB, EFNB2, SLC25A1, JMJD8, PNRC2, RCN1, PCDHB2, RAB13, TK1, NPAS1, PGRMC1, KRT18, ARL4C, TPM1, TUBA1A, S1PR3, ZNF486, CYP2S1, PDHA1, NDUFB8, ANGPTL4, MMP2, CLDN4, TIMM8B, SLC2A1, RPS4Y1, FASN, TRAF4, EPHX3, NUCB1, TCEA1, VDAC1, BASP1, LDLR, ICMT, KCNK12, MARCKS, PTK7, PTAR1, PLOD1, ARMCX1, DLGAP5, ACTC1, WARS1, IRX6, AP1M2, KLRB1, CFAP95, CNDP2, PDIA6, TUBB2A, TAC3, TOP1, MBOAT7, GPX8, KRT19, PET100, ATP5IF1, RAB3B, IFITM3, ARL4D, F11R, ZNF146, NMU, LRRN1, CXADR, RASSF7, GPRC5A, SLC38A2, TRNP1, GPX2, MSX2, CAPNS1, WNT2, BICD1, HRAS, TCEAL8, ADM, CEBPB, DHCR7, SLC44A2, BEX4, SSR3, CYBA, CYC1, PHGDH, RCN2, RAB5A, COL9A2, EZR, ITPA, KIF5B, SOSTDC1, CHPF, NRBP2, SPARC, SELENOT, MEX3A, ENPP1, SINHCAF, WASL, CACNA2D2, DBI, DDT, CA2, SEPTIN6, TMBIM6, MT2A, TFAP2A, SYT6, NACC1, ZCCHC9, CHST2, PRKAR2B, CLDN6, FLNA, NDUFB1, FEZ2, FDPS, PRR13, MVD, CLDN7, S100A14, ADAMTS1, SERPINE2, MYL9, ZNF600, IER3, H2AX, HAS2, ITM2C, MIDN, GSTA2, ENO1, COX7B, CD151, B3GNT7, MT1X, SOX15, LAD1, IL6ST, CLDN3, TMEM64, RTL8C, DPM3, ZSCAN10, SPCS3, ORC6, TMEM160, SLC25A44, SCD, CD46, GCHFR, CNPY2, LACTB, SELENOW, MYH9, ADAMTS19, PPP1R14A, CCDC85B, C12orf57, SGK1, ATAD3B, RNF181, SHISAL2B, CDC42SE1, ACTR3, ARMCX3, IFITM1, BEX2, IDH1, RBPMS2, RDH11, GLUL, SEPTIN11, ATF4, PGP, PYCARD, PRDX2, ANTKMT, SIDT2, GALE, FNDC4, C2CD4C, HS6ST1, KRT7, SLC6A8, PVR, RAB34, IFRD2, GLO1, BZW2, H2AC25, TUBB2B, BICDL2, IGF1, HAPLN1, PSRC1, CAPN1, SLC16A2, C11orf96, RHOU, NT5C, YWHAZ, TMEM54, LHX1, TNFRSF12A, EDN1, TRIM17, CKB, RNASE1, PAXX, TMPRSS11E, ARMCX2, SPIN4, PRSS8, DSC2, LAMA4

Column: 41467_2020_19350_MOESM5_ESM.xlsx-S2-10-S2-10_Pairwise_DEGs_MLCs_vs_TCs
Caption: gene expression patterns across the M-to-T1 transition and found that GC specifier genes (SOX17, TFAP**2**)  Supplementary Dataset 2
Genes (101): TADA3, NUDT11, ASB9, SAMD11, CCL3L1, HES6, PRAME, HSPB1, TMSB15A, LEPROT, RHOXF1, DCAF4L1, ZCWPW1, DCAF4L2, RNPEPL1, SMS, STUB1, IGDCC3, DUSP9, MEX3B, TJP1, SYCP3, CIB1, ZGLP1, FZD8, TSPYL5, TEX15, RPS4Y1, CITED2, CD24, CTAG2, KDM1B, TNIP2, CHCHD2, HES1, SAP30, IRF2BPL, ESX1, TDRD1, AP1S1, ID1, CCDC28B, CTSF, ENHO, LAMTOR4, PNRC1, CHML, SHOC2, FOXC1, SMARCA1, MXD4, PIP4P2, FKBP2, KDM6B, SRSF12, FHL1, ACADVL, H1-0, PSME1, MYCBP, ID2, PHF10, TLE5, NIPA1, SAMD1, FAM50B, GBP2, FST, ANHX, FBRS, GDF11, TSPAN3, HOXB5, LIN7B, PHF1, PIGT, SCT, FAM174C, MRPS34, NICOL1, IRF2BP2, EHMT2, ANTKMT, CTCFL, METRN, MSL1, H2AC1, GLUL, PABPC4, RBM46, TMEM98, TUBGCP5, TMEM80, PSMD10, HOXB4, HSF2, ARL6IP4, TSPYL2, ID3, PLK2, IL17RD

Column: 41467_2020_19350_MOESM5_ESM.xlsx-S2-10-Unnamed_8
Caption: gene expression patterns across the M-to-T1 transition and found that GC specifier genes (SOX17, TFAP**2**)  Supplementary Dataset 2
Genes (129): ETV4, LFNG, ETV5, ACTG2, TAGLN3, ST6GALNAC1, RASD1, MYADM, UPP1, PSORS1C2, RGS10, BSPRY, OXT, DCXR, APOC1, SPTSSA, LRP10, HILPDA, VAMP8, ESRP1, PYCARD, RPUSD3, CD81, POP7, RMND1, DPPA5, SPINT1, SAT1, ACE, CCDC85B, H1-5, NFE2L3, AQP3, UTF1, CLDN6, SMAGP, CSTB, KLF4, ARL4D, GIP, AGPAT2, SLC25A16, FLNA, GLIPR2, NOP10, ASRGL1, SOCS4, CRIP1, PLBD1, STOM, CEBPA, C1orf115, ZDHHC12, CFLAR, DCPH1, APOE, IRX4, KHDC3L, VENTX, NANOG, DDIT4, IER5, BIN1, IER2, ZFP42, SLC66A3, PPP1R3B, SFRP2, VWA1, JUP, CDX1, NANOS3, TUBA1A, TCL1A, FRAT2, BAX, KRTCAP3, DND1, KANK3, TOR3A, ESAM, TCL1B, ORAI1, MYBL2, FBLN1, PDPN, GLDC, TPM4, PRDM1, ELF3, MAGEF1, PHLDA3, POU5F1, S100A13, RNASET2, SUSD2, TMSB4X, PIM2, SOX17, VIM, SLC7A8, EVA1B, VSIG10, PCSK1N, JUND, TUBA1C, FGFR3, IFITM1, THY1, NAGA, RTL8C, TXN, PRR15, WDR54, PPM1N, ANXA6, EPHB4, CD9, SOX15, FAM162B, SLC43A1, SCGB3A2, PNP, CRIP2, FUCA1, LGALS1, SLC3A2, TFAP2C, RPRM

Column: 41467_2020_19350_MOESM5_ESM.xlsx-S2-11-S2-11_Pairwise_DEGs_TCs_vs_T1LCs
Caption: gene expression patterns across the M-to-T1 transition and found that GC specifier genes (SOX17, TFAP**2**)  Supplementary Dataset 2
Genes (334): DOLK, EGR4, AADAT, H2AC1, NHERF2, KIFC2, MAGEF1, HYLS1, PET117, NXPH4, CTAG2, DDX4, EID3, ZNF267, PLPPR3, OTULINL, HOXD1, MED8, FKBPL, TLCD5, HOXA7, C19orf84, PNMA5, MAGEA10, PAGE5, UROD, PDIA4, RNF19B, ARMCX2, HSPB1, MSX1, FOXR1, SFR1, COX8C, GBP5, GSTM3, CITED1, ZPBP2, DMRTB1, CCNQ, UAP1, HRAS, XAB2, DPEP3, MRPL2, PAXBP1, EPOP, TKTL1, RHOXF1, H2AC25, HOXB7, MAGEB1, TAF7L, TCF3, ZCWPW1, DDX53, RPL10L, SERPINE2, MT1G, TIMM10, HOXB8, TDRD15, CCNO, BEX4, NKAPL, MSX2, NEK2, SCX, SPO11, RAMP2, YBX2, ZCCHC9, MKNK2, SYPL1, UFM1, ADAD2, ARF6, FOXD1, MARCKS, ATP1B1, TUBB4B, CDC42EP5, NPW, NFKBIA, HTRA2, ARFIP2, ELOVL4, MT1X, MAEL, C5orf58, ZNF654, SWSAP1, HEY1, VCX3A, DMRTC2, LY6K, MT2A, NANOS2, IDH3G, CBR1, TDRD6, FGFR3, CBX4, SIX1, HOXB9, NPB, USP31, SAP25, CCNB1, H2BC11, DLX6, MAGEC1, TMEM42, H4C8, DNAJA4, MRGBP, SELENOM, IRX2, PAX6, RPF1, SENP3, USP11, VCX3B, SOHLH1, HOXB4, MT1E, HES4, ITPRID2, NR2F1, TSLIG2, ZFP36L1, DUSP5, NFIL3, INSIG1, TMEM107, ZMYND19, TUSC1, DLX5, CTCFL, MAGEB6, THAP1, ZNF830, TOB1, PALM3, PLEKHA3, DND1, DNAJB1, ATG101, TIMM44, DDX43, ENDOG, ALKAL2, GRINA, PTF1A, HCFC1R1, H2BC1, GPN3, POMC, MANF, METRNL, CRIP2, TUBA1A, MSL3, SLC16A8, HES1, LIN7B, TCTA, TDRD1, HOXD11, AURKC, ACOT4, KLF6, STK31, PCED1A, MAGEA3, DYNLL2, RECQL4, PAGE2, BTBD6, C1QTNF12, INCA1, CDC20, WDR74, C12orf57, PET100, GPANK1, OTUD1, ID2, FTCD, BEX1, TEX12, TSPY2, MAGEA6, CSRP2, FBXO2, KLF4, ATP6AP1, YY2, MAP1A, NAB2, HES6, DNALI1, RRP8, TPX2, FDX1, TSPYL5, DUSP1, ESX1, TRIP13, PDCD4, MAFA, RHOB, KNL1, CLGN, YPEL3, HES5, SKIDA1, EIF2B4, POTEC, BRDT, C1orf146, B2M, OOEP, NXT1, KLF10, MAGEA11, FKBP6, MED25, CHTF18, ZNF620, C18orf21, VIM, BEX3, C11orf68, CDKN2D, SPZ1, REXO4, PPP1R3C, SF3A2, HDGFL1, RAD9B, STEAP1, SMNDC1, SLC39A4, SCT, HOXC10, CDK2AP2, CSAD, COX7A1, GABPB2, PRSS21, ZWINT, PPAN, KLHL35, MAGEB16, NT5DC2, ZNHIT2, SPATA33, ANXA2, TTC9C, IMPDH1, TIPARP, PLEKHH3, ASPM, CEBPB, NKX6-2, SYCE1, ETV7, BOP1, DPPA2, MT1F, FABP5, BAP1, TEX15, MAT2B, HOXC8, ZSCAN5A, PIWIL4, DCAF4L1, MAGEA1, CCDC172, TTK, TCHH, MAGEA4, PAGE2B, NUDT14, ID1, TESK1, GABARAP, HEXIM2, MAPK3, GADD45A, NELFE, DUSP7, CCDC73, EID2, SAMD1, EXOSC4, MAK16, MAD2L1, FMR1, APLP1, TMEM60, LUZP4, KLF5, BARX1, TSPYL1, PNMA1, DCAF4L2, NOC4L, HOXC9, DLK1, HOXA5, MAGEC2, ZNF557, TACC3, GCAT, SPDL1, RBMXL2, SNAPC2, THAP11, VCX, TUBB2A, VEGFB, GDI1, C6orf136, HOXD8, MAGEB2, SMC1B, VAMP2, ZBTB18, EZHIP, DNAJC5G, JUND

Column: 41467_2020_19350_MOESM5_ESM.xlsx-S2-11-Unnamed_8
Caption: gene expression patterns across the M-to-T1 transition and found that GC specifier genes (SOX17, TFAP**2**)  Supplementary Dataset 2
Genes (12): NANOS3, ITM2C, ASB9, TRAPPC1, TCL1A, NME4, FOS, FOXA2, TMSB4X, TMEM160, EGR1, CCDC28B
